Paper: PMC7341290
Gene lists read by software from the paper's tables and supplementary files (Rummagene). Names were converted to human gene symbols, whatever the organism studied; row order is not kept.

Column: animals-10-01060.nxml--Gene
Caption: (CAT, BAX, Caspase-3, PCNA, CyclinB1, STAR, and Cyp11A1) was normalized to that of GAPDH. **Table 1**  List of gene primers used for RT-qPCRCATBAXCaspase-3CyclinB1PCNASTARCyp11A1GAPDH
Genes (5): BAX, CAT, GAPDH, PCNA, STAR
